Paper: PMC11048419
Source: Rummagene, which extracts columns of genes from supplementary tables. Genes are given as human symbols even where the study used another organism, and not in the table's order.

Column: biomedicines-12-00799.nxml-Table_2-Gene_Names
Genes (53): CPB2, F5, VPS13C, TF, C9, TFRC, FGA, BCHE, PROZ, APOC2, SERPINA6, CD5L, AQP1, PLG, C1QC, TTR, CFB, PLTP, CRTAC1, PLCB3, CFHR5, C8B, ITIH3, CPN1, ADIPOQ, STOM, FN1, APOC3, TBC1D32, CRP, APOA2, ORM2, HBA2, AZGP1, PIGR, THBS1, H4C16, SPP2, PZP, CFHR4, APOE, CPN2, LOC102723407, VWF, APOB, HBB, OPA1, FCN2, FILIP1L, FCN3, COMP, NFKB1, F12
